Paper: PMC12016438
Gene lists read by software from the paper's tables and supplementary files (Rummagene). Names were converted to human gene symbols, whatever the organism studied; row order is not kept.

Column: 12964_2025_Article_2144.nxml-Table_1-Target
Genes (5): LDLR PIEZO1 YAP1 LATS1 SREBF2
